Gene lists read by software from the paper's tables and supplementary files (Rummagene). Names were converted to human gene symbols, whatever the organism studied; row order is not kept.

Genes (9): CYP2A13 CYP2A6 CYP2A7 CYP2B6 CYP2C19 CYP2C9 CYP2E1 CYP3A4 CYP3A7
Column: v1.xml-Table_1-Gene

Genes (9): CYP19A1 CYP1A1 CYP1A2 CYP1B1 CYP2C18 CYP2C8 CYP2D6 CYP3A5 CYP51A1
Column: v1.xml-Table_1-Gene_1

Paper: PMC12359084
